Gene lists read by software from the paper's tables and supplementary files (Rummagene). Names were converted to human gene symbols, whatever the organism studied; row order is not kept.

Genes (12): KLF4 ACTB CD44 MYC CD24 CXCR4 PROM1 ALDH1A1 ENG ACVRL1 POU5F1 ID1
Column: CAS-112-3136-s004.xlsx-Table_S3-Table_S3_Primer_sequences_for_qRT-PCR_analyses_of_mRNA
Caption: Tab S3  Click here for additional data file

Paper: PMC8353946
